Source: Rummagene, which extracts columns of genes from supplementary tables. Genes are given as human symbols even where the study used another organism, and not in the table's order.

Genes (7): ZNF214, HBG1, CCL4L2, TACSTD2, PAGE5, NKX3-1, ADGRG7
Column: SupplementaryTable3RNAseqGroupsAB.xlsx-upregulated_genes-List_of_upregulated_genes_cutoff_5_value_and_1_of_log2FoldChange
Caption: We then conducted an unbiased RNA-seq transcriptome analysis (**Supplementary Table 3**)

Genes (1356): TUB, ALDH7A1, PODXL2, SDAD1, CCDC106, PMS1, CHEK2, ARHGAP32, SPIB, TMEM177, ARHGEF4, CCDC152, DHCR24, DTD2, PLOD2, LIMA1, ALDH5A1, BMPR1A, RPL6, LACTB2, BLNK, TRIM35, ANGEL1, PTK2, TMEM225B, ZNF287, ZNF879, RPS3, ZNF860, ZNF589, MNS1, RGS17, GIMAP1, ZNF660, ARMC9, NPIPA1, ASAP3, HSPA8, EEF1E1, SOX8, AKAP3, OCM, ANKH, ULK2, APOLD1, ZBED8, TCF7, PLEKHG4, HOXB3, RAB30, CDH1, ABI2, BCL11A, ABHD14A, ZNF491, ZNF575, NENF, CD109, MRPL19, NNT, PROX2, FAABTP, DYRK2, CABP5, PSAT1, ZNF850, MKS1, HAVCR1, DCK, NOP56, LDHB, FMO4, ZNF30, MRPS26, SLC46A1, CBR3, SH3BGRL2, GRAP2, BOLA1, MSANTD2, MRTO4, POLR1B, RPGRIP1L, RIMKLB, SPAG16, PCGF6, APCDD1, LMLN, RPA1, ZNF846, RIC8B, BEX3, KCNMB4, GTF2H4, ZNF354B, ZNF251, RASSF6, ATG4C, SLFN14, TADA2A, MECR, ZNF285, TNFSF4, ENAH, FN1, THNSL1, ALDH18A1, MTARC2, LAT, SPRED1, L3HYPDH, TATDN1, WDR12, NLGN2, LIAS, CYP2U1, SLC16A7, ZNF57, SCARB1, C20orf96, ZNF154, RFPL2, TMEM8B, FAM120C, DZIP3, ZC3H8, LOC728743, MRS2, ZNF780B, MND1, ABCD2, TCEAL1, TBC1D4, PBX1, AXIN2, C17orf58, C14orf132, DYNC1I2, NREP, C5orf63, ZNF347, PTPN14, CERKL, LIPT2, LMO7, RPL26, ACTL6A, DAAM1, ECI2, IFT38, RNF212, EGLN3, ACAD11, SPATA6L, ESAM, RAPH1, TRO, ARHGEF9, SLC24A5, PTPDC1, ZNF311, MAL, CDHR3, DHRS11, PPAT, ZWINT, ZNF891, OR13A1, HEMK2, ZNF544, CYFIP1, ELP3, PDE6C, USP13, ZNF578, SCOC, GCNT4, FOXM1, SYTL4, ITGA2, UMPS, CRACD, CHD1L, HDDC2, NEIL2, ZNF485, SOAT2, DCAF17, UTS2B, STAP1, RPL37A, QDPR, FAM86B1, NRP1, ZIK1, ZC4H2, MINPP1, CD200R1, ZNF662, PLEKHB1, CLU, FGFBP3, ARSK, SGCB, PDE7B, ROBO1, POLR2H, TAMM41, ALDH1L2, RGS10, ZNF563, RAD51D, CD2, USP54, MMACHC, PHF6, WDCP, HHLA2, PRKG2, TRIM10, BBS2, RXYLT1, ADH5, ZC3HC1, ZNF229, CPOX, GYPE, SLC25A23, HLA-DOA, KHDC1, CAPS2, CXCL5, PON2, DENND2D, NT5E, KICS2, RNF207, RPS27, ARMC3, ZNF883, NT5C1B, SLC9B2, NAALAD2, ZNF572, MS4A1, IGIP, IMMP2L, DNAAF10, ZNF596, TUBB1, PRDX4, ITM2A, MBLAC2, PIGM, TCTN3, SMAD1, SETD6, MRPS25, RWDD2B, CD3E, GCSAM, METTL8, MEST, TRIM40, CCDC144A, ZNF546, ALDH3A2, SNAPC3, EARS2, SLC8A3, EID2B, AK5, RAD51C, LEF1, TYSND1, NLN, CDC25B, AMOT, LRIT3, PTPRK, LIPH, ZNF202, WDHD1, PRKAR2B, PHETA2, ZNF439, EFCAB13, PNMA1, DPP4, SCML2, CEP126, TMEM245, TCTN2, SEC14L5, LIX1, NELL2, MACC1, BCL2, MSH2, FH, ORC5, ZFP69, PACRGL, BTLA, FBXO32, NME1, ZBTB46, DCP1B, APEX1, PPM1K, GDF9, ENOSF1, ALDH1B1, TIMM21, DYTN, ZW10, NLE1, PPFIBP1, FAM227B, EPHX2, ITGB5, TESPA1, COQ5, SIGLEC6, METTL2B, MRPS33, IGSF9B, CYP4V2, TSPAN33, ZSCAN2, TTC24, VEPH1, PRDX1, TBC1D16, ADAM21, GIMAP8, SEMA6A, EGF, SPIN2B, ABLIM3, DCANP1, MYO5B, GPALPP1, PRKCA, WDR27, NSMCE4A, ZNF528, KLF8, SLC29A3, CBR1, LRRN3, TRPC1, GOLGA7B, SNX22, PHC1, STX19, SCN11A, CALD1, TMOD1, DOCK9, ALG14, ZNF133, GLT8D1, DDR1, BBS10, PRDM11, TFPI, CDC7, ITGA6, VWA5A, COX7C, RPL10, ZNF304, ITGB3BP, WNT16, CTTN, MORC4, DPY19L4, ZNF594, TAS2R31, TMEM14A, CD1B, LRRIQ3, PDLIM1, CD22, CD1E, DCLRE1A, FAM229B, COL6A3, GIPC3, PLA2G12A, ZNF550, FANCF, ZNF610, TMEM106C, SPATA7, TTLL11, FSD1L, PEX11A, SPIN3, KNOP1, HEATR3, PSD3, AARS1, ZNHIT6, CMKLR1, ACKR3, TYW3, GRB14, ZNF749, TRIM32, INCA1, PPP1R3E, ZNF623, RNFT2, ZNF302, SMYD2, SYT17, TSEN2, BRD3OS, DPH2, ZNF782, PLCE1, GOLGA8M, SYNJ2BP, TMEM25, BIVM, ZNF605, PTCD2, CASP6, UTP14A, CNPY4, BCL11B, THEM5, RPL32, MAN1C1, GCFC2, PCYOX1L, HPCAL4, CENPI, TUBA8, CLYBL, CEP76, GARNL3, CAMK4, SIT1, SETDB2, SELENOP, TACR1, DDX11, RPS23, AGPAT5, AGBL2, ERCC4, RPS15A, ZNF41, MACROD2, TET1, USP51, ZNF772, DNAI4, STMN1, GTSF1, GEMIN2, NIT2, CD1C, LRP11, CAPN14, OPHN1, SIRPG, RRS1, ZNF138, C5orf34, MYLK, ARMCX2, ASB16, IL24, TMEM42, GLYATL1, UNG, SLC35B4, PEAR1, LIN9, ZNF239, COX11, TAS2R3, SEPTIN10, TRAPPC3L, FHL1, AK3, ADGRG6, TFAP4, NPM1, MORN4, CDC14B, ZNF280B, TSHZ2, CACNA2D3, ANK1, THSD1, PARD3, LARGE2, MOB3B, TIMM8A, ZNF532, DENND5B, ZNF584, NAV1, B4GAT1, RAPGEF5, ENKUR, RHOBTB1, CFAP161, IL17RB, CAMSAP2, CA11, ZNF232, TPD52, CCDC39, MAPDA, SYNPO, FAM184A, AFAP1, SHF, HKDC1, GTF2H3, TMEM176A, GPAM, FSTL1, SMIM10L1, MCM3, BCKDHB, DPH5, CELSR3, RIC3, RBL1, SLAMF6, NUDCD1, PRKAR1B, TRIM61, GSTA4, MTNAP1, FUT2, GNPNAT1, TAS2R50, CNKSR1, C1orf146, LY6G6F, KLHDC1, SPRYD7, GINS1, PURA, SUPT3H, C3orf52, CXXC4, PMEPA1, HAUS1, DYRK4, NUDT12, C21orf140, RAD54B, TMOD4, RPL13, AGMAT, HLA-DQA1, FIGNL2, KATNAL2, DBP, OVGP1, RPL5, AKAP19, MYC, RGMB, SPDL1, CENPQ, ZNF337, ACSBG1, CHMP7, RPL7, GMPR, ANKRD16, CRTAC1, CARF, FBXL16, AKR1E2, ARHGEF12, RPP40, BACE1, SIAE, C9orf40, ZNF568, FKTN, PDE9A, GDF11, PAIP2B, PIGW, PIWIL2, JRKL, MRPL45, MAGI2, CMSS1, SBSPON, CARMIL1, ZSCAN20, ZNF367, GPRASP3, CCDC81, CSKMT, TXNRD3, C17orf67, ZNF792, TEX14, ZNF257, AMIGO1, ZNF711, GPR15, NPTXR, SPAG8, TAS2R4, MRPL34, NUP43, ZNF382, WDR77, EPS8, ZNF582, PNPO, SCAMP5, PHOSPHO2, SDR42E1, STRBP, NUDCD2, VPS45, COMMD3, NIPAL3, ZNF551, E2F5, LRRC63, PRELID2, ESF1, FHIT, ZNF146, RGS6, SRD5A3, ZNF732, UCK2, DAB2, UNC45B, AK6, FAXDC2, MRPL24, HMGN3, MTA3, ABCB6, CLNS1A, KCNIP4, NOG, BCAS4, GUCY1B1, MPI, PPBP, ZNF283, AQP10, MAP10, BZW2, MIPEP, MOXD1, MSANTD3, HSD17B3, TMEM117, FCRL2, LTBP1, PREPL, BANK1, NEXN, TJP3, NPIPB6, FAM3C, TSC22D1, SMARCAD1, LHFPL1, WDR11, ENDOD1, SLC18B1, ANKEF1, ZNF248, ENO2, KLHL42, SYBU, ELAC1, PLPP6, TTLL2, RTN1, ZNF649, ZC3H12B, TSNAXIP1, MRPS18B, LCMT2, ZNF221, NEFL, RPL9, CYP3A4, ZNF334, RSAD1, C1QBP, RPS27A, STXBP4, ATIC, SMIM30, RDM1, RABL2A, PRSS23, RNF170, IKZF3, DNAJC24, TMEM267, PRTFDC1, SKAP1, TDRKH, BCS1L, SPARC, ARL13A, DNAJC11, TDRP, EHHADH, CDC42BPA, KLC3, TBXA2R, ACER2, SFXN4, ZNF514, ALG8, ZNF32, CD79B, AFAP1L2, ZNF470, PRIM1, LEAP2, BEND5, TAL1, EPB41L2, AVPR1A, RPS18, GNG11, PGRMC1, ZNF607, TAS2R5, TOP6BL, MAP2, RECK, DPH6, FBL, IMMP1L, PALB2, SLC38A6, HSF5, CSTF3, IFTAP, LBHD1, PLPP5, CCT3, SH3TC2, ZFP28, SERPINI1, DGKK, C18orf54, WWC1, FBXO15, HABP4, ZNF658, AQP3, TCEAL8, ANKDD1B, CALB1, GTPBP3, PAQR8, KCNA3, PEX5L, ACVR2B, TMEM182, LHFPL6, ZNF678, BSN, GIMAP7, ANKRD46, LRRC69, ZNF670, VANGL1, SLC25A15, GJA3, TRIB2, CRLS1, PDZK1, MAP3K7CL, EHF, ZNF681, VKORC1L1, EDAR, SERPINF1, GOLGA8B, CEP41, ZMYM1, PLLP, CUX2, KMO, DNAH12, MEF2C, ITGB3, CDC16, RPS6, C2orf92, ALS2CL, MMRN1, ZNF724, PLEKHH2, THAP2, LDLRAP1, CD40LG, GTF2H5, KLHL3, ZNF260, CMAS, MYEF2, FZD6, RCAN3, RAB9B, RARB, CDCA7L, PSMA8, ZNF354C, ZNF785, CD72, GNB3, HNMT, ZNF786, SRSF8, ZNF233, ZNF84, LRRC7, ZBTB12, TRAF5, ZNF599, RNASE4, PRXL2A, GNB5, FCRLA, ZNF569, ZNF181, SUSD4, ZNF549, TRIM58, FAM171A1, CTTNBP2NL, CYP24A1, SNCA, RTKN2, ENO4, ATP23, ACSL6, TMA16, CATSPERE, TMEM256, ZNF737, ZFP3, PF4, EPCIP, EEF1B2, RMDN1, POU2AF1, SUN1, KRT10, FNBP1L, NOS3, NUDT9, NHLRC4, MRM1, TAS2R14, GAS2, CENPK, OAZ3, GAS1, ZNF135, EPDR1, GNAI1, ALKBH3, POP1, MRI1, FANCE, GOT1, RWDD2A, SUV39H2, TMEM176B, ZNF585B, TCF4, DHFR2, PCYT1B, CHI3L2, ZNF74, THEMIS, ZNF471, DNM3, APBA1, SLC26A7, WDR31, KCTD1, C2orf81, RNF212B, LAMC1, LARS1, LY9, ZFP62, PALLD, POGLUT1, SOX4, UQCC5, GPA33, PDE3A, HOMER2, LRRC1, MAGEF1, CPNE5, PIGP, DDHD2, ARV1, CARNS1, HEMGN, XYLB, TAS2R10, INPP4B, RFXAP, CA8, GEMIN6, ZNF530, GUCY1A1, BET1, RPUSD2, RAB27B, SMC2, CR2, MARS2, MARCHF9, RPL35A, RPL14, KBTBD3, VIPR1, SSRP1, LCK, BICD1, JAM3, ATG9B, SPEF2, SLC35F3, PTPRO, MCUR1, ZFP14, ELOVL7, MTX2, SLC26A2, OSBP2, NAPSA, DET1, ZNF696, ACADSB, RPSA, ACADM, TMTC4, MAGOHB, ZNF677, RIOX2, RPL29, JHY, MMD, FBLN5, S100B, KRTCAP3, RBFA, PDP2, HADH, IL7R, TSPAN5, ZFP2, OXCT1, WASF1, C15orf61, ADAMTS6, METTL1, ZNF33B, KLHL14, IRAK1BP1, ZNF577, CATSPERT, EXD2, HOOK1, CARNMT1, CDCA3, ZNF559, PRRG1, CALCRL, C10orf143, ZNF793, EPM2A, GNAZ, BCL7A, ABCA9, NDC1, ANKS6, AFF3, COL19A1, ZBTB4, LRP12, ZC2HC1A, DEPDC7, SOX12, LRRC8D, ZNF420, HLTF, NPR2, PKHD1L1, ZNF502, C1orf216, CTDSPL, C17orf75, ZNF223, ARMC1, SLC26A3, OSGEPL1, COX10, TBCEL, CA2, ZNF345, CD1A, ANP32B, IRS1, NT5C3B, ZNF225, CYP2S1, ARMCX1, SLAIN1, PEG10, NDRG2, LBH, SACS, MBTPS2, CD3G, MDFIC, PTCRA, PARM1, CBX5, IKZF2, ETS1, EHD3, SH3BP4, QNG1, RPL13A, TAS2R20, SPDYE3, PKIG, USP44, ARL10, CCDC34, FXN, FOXRED2, CRYZ, CD226, ICE2, CYB5A, MDGA1, EXTL2, MRPS31, CEP70, FBXO25, SPN, NMT2, GTF3C3, ZSCAN5A, CYP2J2, DNMT3B, SEMA4G, COBLL1, PARP1, IQCK, CETN3, TARS3, PASK, NUDT6, PKIB, HECTD2, MRPL35, CECR2, RYR2, MCOLN3, RNASEH2B, S100A13, STX2, PKIA, CHIC1, MTAP, THEM4, P3H2, ADAM23, NMNAT3, RPL34, RPS29, BDH2, ZNF525, SRD5A1, BEND2, GPR180, MLH3, SFXN2, FAM24B, TARBP1, HIRIP3, CDIN1, SIM2, PRAG1, FCMR, ZNF721, FGF9, ZKSCAN3, EPRS1, RAB6B, SLC25A4, EIF3E, TBC1D31, RPL23A, NAPEPLD, TMEM220, MIS18A, FAM81A, KRT2, DTWD1, LSM11, VARS2, F2RL3, C12orf75, PVALB, SLC16A10, MYOT, IFT22, ZNF441, CLEC10A, CRYGS, GPM6B, ZNF573, UBXN8, RPS3A, CILK1, BCDIN3D, MTERF3, ABCC4, HSCB, MEIOC, TRABD2A, C1QL3, LPAR5, SERPINH1, P2RX5, KIF2A, TIFAB, LYG2, NRCAM, KLHL32, TBCCD1, CHST14, RAP2A, TSPYL5, KRT18, ZNF510, MRPL58, NUDT7, RETREG1, ARL4D, MFHAS1, CFAP97, EML5, ZNF404, AKR1B1, MMAB, GIMAP6, ASB9, ZNF680, NIPSNAP3B, ZNF175, TOM1L1, REXO4, CRIP3, FCGBP, CA13, TRNP1, USP45, RHEX, ZNF418, MAGEH1, VSIG1, TLCD4-RWDD3, NR3C2, TMEM200A, SLC2A11, PHGDH, FAM221B, UPF3A, SCAI, KCNH8, TSPAN13, TRMT13, CD3D, EEF1AKMT1, PRKACB, SETBP1, CELSR1, IMP3, RUVBL1, ANXA6, ZNF790, ELOVL3, AASDH, GRIK4, DMAC1, JPH4, IARS1, RPS12, NIPA1, BACH2, TUBGCP5, PCYOX1, TEAD2, NAP1L3, WNT2B, DRC11, BPHL, ZFAND1, GATM, SLC13A4, LGR4, HGD, MAP7D3, SMAD9, MITF, TMPO, MYEOV, DIMT1, RBM45, PKD1L1, FBXO4, MOSMO, PAX6, ZNF197, PTER, METTL2A, RASGRF1, CPED1, PJVK, HINT2, GP5, AEBP1, ABLIM1, SNRNP25, RNF8, TCEA3, HGH1, GRSF1, ACYP1, PROS1, PLEKHA1, DCAKD, NOC3L, ZNF234, ENAM, ZNF69, RNF157, DNAAF2, FZD1, SLC22A23, ATP6V0E2, GLCE, PHB1, ZNF23, FNDC8, KNG1, ATF7IP2, RPL11, VSIG2, THNSL2, PUS7, GALNT12, TMEM186, ITGA10, MKRN2OS, MCF2L, ZNF671, LRPPRC, C10orf88, FKBP7, PLAG1, SALL2, ARHGAP6, MYCL, PDCD7, LRRC66, ACAA2, ZNF132, ENPP1, MGST3, ZNF665, CCNB1IP1, FAM153A, TCL1A, NIBAN3, PANK1, LRRC36, ZNF667, ZNF235, RPS13, RPP25, TCF19, CROT, HSD17B8, LAMP5, ATP8B1, DYNC2LI1, C6orf52, KCNIP2, AMDHD1, PMEL, ADAT2, ZNF112, FCER1A, TRIM2, RPL22, FTCDNL1, ZKSCAN7, LDAH, NEXMIF, PXMP4, ITK, GSPT2, KIF5A, TMEM40, ASF1A, RPL31, QRSL1, RAD50, ITGB1BP2, DUSP19, PAWR, MAGEE1, ZNF664, ZNF19, ZNF566, ZNF343, FAM241B, CAVIN2, SCFD2, PCDH9, ZNF253, GATB
Column: SupplementaryTable5RNAseqGroupAvs118.xlsx-downregulated_genes-List_of_downregulated_genes_cutoff_5_value_and_1_of_log2FoldChange
Caption: The PBMC transcriptome data from the CF (**Supplementary Table 5**)

Genes (22): CSF1, IRF1, G6PD, BTG2, FURIN, MAP2K3, MYH9, SEMA3B, SOD2, LAMP2, ITGA7, SLC6A8, B4GALT1, JUNB, BMP2, AKT1, SFN, LSP1, VEGFA, SOCS1, ALDOA, RAP1GAP
Column: SupplementaryTable5RNAseqGroupAvs118.xlsx-GSEA-hallmark-Unnamed_6
Caption: The PBMC transcriptome data from the CF (**Supplementary Table 5**)

Genes (25): KIF1B, TAP1, RIPK2, DDIT3, FAS, SQSTM1, ELOVL5, TXN, IDI1, IRF7, QSOX1, LPIN2, ELL2, INSIG1, BHLHE40, IL4R, GSN, RIT1, PDCD4, TGFB1, PLAUR, PIK3R5, SFN, MXD1, G6PD
Column: SupplementaryTable5RNAseqGroupAvs118.xlsx-GSEA-hallmark-Unnamed_7
Caption: The PBMC transcriptome data from the CF (**Supplementary Table 5**)

Genes (28): SKAP2, ARHGDIA, HMGCS1, PLSCR1, BTG2, BMP2, PPP1R15A, TXNRD1, CSF1, DDIT3, ABHD2, TAP1, TGFB1, ACSL1, BHLHE40, KLF4, IL15RA, IL1B, GLA, TPST1, FOXO3, ALDOA, CXCL1, SOCS1, SIRT2, FOS, DNAJB9, ELOVL5
Column: SupplementaryTable5RNAseqGroupAvs118.xlsx-GSEA-hallmark-Unnamed_8
Caption: The PBMC transcriptome data from the CF (**Supplementary Table 5**)

Genes (26): ICAM1, SQSTM1, CCRL2, ARF1, FAS, BHLHE40, MVD, SGK1, MYH10, ALDOA, IFNGR1, TNFRSF1A, RRP12, IDI1, CA12, LAP3, IFNGR2, MMP9, SOD2, P4HA2, SVIL, PIM1, BMP2, BTG2, ATF3, DDIT3
Column: SupplementaryTable5RNAseqGroupAvs118.xlsx-GSEA-hallmark-Unnamed_9
Caption: The PBMC transcriptome data from the CF (**Supplementary Table 5**)

Genes (29): RHOF, GCH1, PPP1R15A, PLAU, GRB2, ATF3, PRDX5, TALDO1, TGFB1, INSIG1, UBE2D3, ELOVL5, PFKFB3, SLC6A6, MYH9, BTG2, GPR65, IRF7, FOS, PSMB9, IGF2R, IRF1, KCNH2, MAP2K3, SLC6A8, JUNB, ETF1, TLR2, NFIL3
Column: SupplementaryTable5RNAseqGroupAvs118.xlsx-GSEA-hallmark-Unnamed_10
Caption: The PBMC transcriptome data from the CF (**Supplementary Table 5**)

Genes (30): SLC6A8, GCH1, IER3, FSCN1, FURIN, RIT1, SOCS1, CCNG2, ACTN1, SLC2A3, IFI30, TNFAIP3, CA12, MT2A, ATF3, GLA, GADD45B, TXN, PIM1, LAMP2, NFKBIA, P4HA2, TAP1, ITGB4, IL4R, KCNH2, TSG101, CSF1, BCL10, PLAUR
Column: SupplementaryTable5RNAseqGroupAvs118.xlsx-GSEA-hallmark-Unnamed_11
Caption: The PBMC transcriptome data from the CF (**Supplementary Table 5**)

Genes (30): IL4R, EIF2AK2, GRPEL1, NAMPT, ITGB4, BAIAP2, CDKN2D, SERPINA1, NEDD9, COL4A2, TSPO, HK2, LCP2, TNFRSF1B, SOD2, IFNGR2, GLA, IDI1, COPE, GCH1, SLC7A5, ISG20, FAS, ITGB2, UBE2D3, PPP1R15A, PLAUR, BSG, SAT1, INHBB
Column: SupplementaryTable5RNAseqGroupAvs118.xlsx-GSEA-hallmark-Unnamed_12
Caption: The PBMC transcriptome data from the CF (**Supplementary Table 5**)

Genes (30): BMP2, DDIT3, MVP, FES, ALAS1, PIK3R5, AP1G1, HMGCS1, B4GALT1, GAA, BHLHE40, PDE4B, PPIF, PNRC1, SKIL, DAPP1, SULT1A1, MMP9, PLAUR, BST2, STAT1, SLC7A5, SQSTM1, STAT2, SLC6A6, ROCK1, GATA1, MAFF, BAK1, IL18R1
Column: SupplementaryTable5RNAseqGroupAvs118.xlsx-GSEA-hallmark-Unnamed_13
Caption: The PBMC transcriptome data from the CF (**Supplementary Table 5**)

Genes (29): SBNO2, ABCD1, DNAJA1, IFNGR1, IL1B, NMI, PLEK, ATF3, DGAT1, CTSD, DOCK4, RARA, MAP3K8, SLC6A12, ARFGAP3, IRF9, PPIF, CLDN9, TBK1, LYN, NFIL3, GNAI2, ACSL3, GADD45B, TNFAIP6, ARID4B, TNFAIP3, LAMP2, LDLR
Column: SupplementaryTable5RNAseqGroupAvs118.xlsx-GSEA-hallmark-Unnamed_14
Caption: The PBMC transcriptome data from the CF (**Supplementary Table 5**)

Genes (30): USP15, SLC35B2, SERPING1, SLC2A3, IFNGR1, IFI30, IL15RA, HK2, GNAI3, IFITM3, TAP1, FOS, SAT1, KIF1B, TGFB1, KLF4, TNFRSF1B, RAB5A, SELL, IL1R2, NIBAN1, B4GALT1, SMURF1, INHBB, FAS, CSF1, NFKBIB, GSN, FTL, BID
Column: SupplementaryTable5RNAseqGroupAvs118.xlsx-GSEA-hallmark-Unnamed_15
Caption: The PBMC transcriptome data from the CF (**Supplementary Table 5**)

Genes (28): IER3, LAMP3, TANK, IFIT2, RAF1, FCER1G, TRAFD1, BAK1, RAP1GAP, CCRL2, KLF4, CXCL1, LAMB3, IL12RB1, C1R, TGFB1, CISH, TNFSF10, HK2, PLSCR1, IL1B, SLA, B2M, MARCKS, CHKA, HSD3B7, NINJ1, NAPA
Column: SupplementaryTable5RNAseqGroupAvs118.xlsx-GSEA-hallmark-Unnamed_16
Caption: The PBMC transcriptome data from the CF (**Supplementary Table 5**)

Genes (29): IFNGR2, MKNK2, WARS1, SFN, BTG2, LMNB1, IFIH1, LPIN2, CD55, C3AR1, PLSCR1, PLAUR, FOS, CD274, CD59, BCL6, VEGFA, MAFF, ISG20, UPP1, CPQ, GADD45B, IFITM1, SPHK1, CD63, AKT1, IRF7, SEMA3B, HSD11B2
Column: SupplementaryTable5RNAseqGroupAvs118.xlsx-GSEA-hallmark-Unnamed_17
Caption: The PBMC transcriptome data from the CF (**Supplementary Table 5**)

Genes (28): SPHK1, GALK1, NOTCH1, IL1B, RHOG, SELL, TAP1, CDK7, CISH, GABARAPL1, CXCL8, PLAU, FBXO6, ITGB2, SDCBP, GRB2, IGF2R, RRAD, FOXO3, GNB2, NXT1, ACTN1, LCP2, GNAI3, TLR2, TNFAIP3, STAT5A, RALBP1
Column: SupplementaryTable5RNAseqGroupAvs118.xlsx-GSEA-hallmark-Unnamed_18
Caption: The PBMC transcriptome data from the CF (**Supplementary Table 5**)

Genes (28): IFITM3, SOCS3, SEMA3C, IFIT2, IL1B, LYN, KPTN, PTPRE, SYNGR2, CXCL16, RAPGEF3, FURIN, STAT2, IFNGR2, TNFRSF1B, BIK, CFP, MDK, TALDO1, BASP1, TNFAIP3, TOP1, ITPK1, PIM1, IGF1R, PSMB10, SGK1, G0S2
Column: SupplementaryTable5RNAseqGroupAvs118.xlsx-GSEA-hallmark-Unnamed_19
Caption: The PBMC transcriptome data from the CF (**Supplementary Table 5**)

Genes (28): CXCL1, WAS, SH2B2, BCL10, TLR2, CD82, HTRA2, IL18R1, ELL2, GBP4, ARL8A, MAPK13, MAFF, NABP1, TNFRSF1A, TRIB1, NAMPT, ABHD2, S100A11, COL4A2, IL1R1, AFF1, IFIH1, LYN, SOD2, COL7A1, TGFA, CRABP2
Column: SupplementaryTable5RNAseqGroupAvs118.xlsx-GSEA-hallmark-Unnamed_20
Caption: The PBMC transcriptome data from the CF (**Supplementary Table 5**)

Genes (26): CD14, CDA, LDLR, DNAJB9, MVD, FAP, KCNK5, CSNK1D, MXD1, F12, IRF1, F2RL1, RIGI, ITGA7, IL13RA1, CBS, ATF3, MAFF, MBOAT2, KLF6, RIPK2, LTC4S, RRP12, PLSCR1, RAF1, ICAM1
Column: SupplementaryTable5RNAseqGroupAvs118.xlsx-GSEA-hallmark-Unnamed_21
Caption: The PBMC transcriptome data from the CF (**Supplementary Table 5**)

Genes (25): IER3, SEMA3B, MAP2K3, PLAUR, MDK, PPP4R2, PRKCD, ZMIZ1, KLF6, TNFAIP2, RBCK1, ABI3BP, SLC19A1, AQP9, ADAM17, CD14, LSP1, LRP10, MYH10, IL1R1, PLEK, ARHGDIA, MSRB2, LAP3, TAP1
Column: SupplementaryTable5RNAseqGroupAvs118.xlsx-GSEA-hallmark-Unnamed_22
Caption: The PBMC transcriptome data from the CF (**Supplementary Table 5**)

Genes (25): ADAM8, PSMB9, TNFRSF9, CSF1, RHOF, NARF, MAPK13, ETS2, TNFAIP3, CAMKK2, ANPEP, QSOX1, CASP4, ARF1, MTHFD2, WARS1, RICTOR, IRF7, NXT1, BAZ2A, SAT1, CEBPB, ACSL1, NFKBIA, CSF3R
Column: SupplementaryTable5RNAseqGroupAvs118.xlsx-GSEA-hallmark-Unnamed_23
Caption: The PBMC transcriptome data from the CF (**Supplementary Table 5**)

Genes (26): ISG20, BTG2, TNFSF10, DSC2, GRK2, ADM, B2M, STAT2, GADD45G, JUNB, MPP1, MAK, TPST1, EHD1, FSCN1, IL4R, SIRT2, MAP3K11, FOS, SLC6A6, LOXL1, ITPK1, SOCS3, GPAT4, CCRL2, TIMP2
Column: SupplementaryTable5RNAseqGroupAvs118.xlsx-GSEA-hallmark-Unnamed_24
Caption: The PBMC transcriptome data from the CF (**Supplementary Table 5**)

Genes (25): AFF1, SRF, ISG20, ZFP36, ALDOA, PIM1, PLAUR, RALB, CYP27A1, BMP2, PDLIM4, MYO9B, ADIPOR1, CLDN9, SPHK1, ESRRA, CHPF2, ETV5, EIF2AK2, MAP3K8, IRF9, HDAC5, PPP1R15A, GBP2, INSIG1
Column: SupplementaryTable5RNAseqGroupAvs118.xlsx-GSEA-hallmark-Unnamed_25
Caption: The PBMC transcriptome data from the CF (**Supplementary Table 5**)

Genes (25): SKAP2, GCH1, PDCD4, WARS1, PNRC1, SLC25A37, KCNH2, STEAP4, PTPRE, PTP4A3, BST2, LY96, PYGL, ICAM1, KCNK5, MAPK14, KLF4, ANGPT1, CASP4, MAP1S, MKNK1, GADD45B, SOCS1, IL1B, CYP17A1
Column: SupplementaryTable5RNAseqGroupAvs118.xlsx-GSEA-hallmark-Unnamed_26
Caption: The PBMC transcriptome data from the CF (**Supplementary Table 5**)

Genes (22): NINJ1, ELOVL5, PIM3, SVIL, DAPK2, SLC16A3, RELA, DDAH2, YPEL5, LCP1, B2M, FAS, PPIF, HIF1A, NMI, PFKFB3, CDH4, PREX1, BHLHE40, BATF, SERPING1, IFNGR2
Column: SupplementaryTable5RNAseqGroupAvs118.xlsx-GSEA-hallmark-Unnamed_27
Caption: The PBMC transcriptome data from the CF (**Supplementary Table 5**)

Genes (22): RNF19B, MID1IP1, MYBPC3, GLA, SLC6A8, GNA15, LDLR, CNN2, VEGFA, TLR8, UPB1, LCP2, SQOR, C1R, IFITM3, CANT1, TLR2, STAT1, TAPBP, BACH1, PTPN6, NFIL3
Column: SupplementaryTable5RNAseqGroupAvs118.xlsx-GSEA-hallmark-Unnamed_28
Caption: The PBMC transcriptome data from the CF (**Supplementary Table 5**)

Genes (22): BSG, SOD2, IER5, TTC39A, SIRPA, TLR1, ARAP3, MXD1, EDN1, TKT, GBP4, SEC14L1, SLC7A5, KLF5, SLC2A3, DUSP1, PINK1, HIF1A, GRB2, SERPINA1, SLPI, CSF2RB
Column: SupplementaryTable5RNAseqGroupAvs118.xlsx-GSEA-hallmark-Unnamed_29
Caption: The PBMC transcriptome data from the CF (**Supplementary Table 5**)

Genes (21): CHKA, FOSL2, PPP1R15B, IL18RAP, NFASC, STAT3, KLF6, SQSTM1, KDM4B, TNNI2, IRF7, LAT2, IDI1, WAS, S100A9, SLC22A4, SLC22A1, UPP1, DENND5A, IFI30, TAPBP
Column: SupplementaryTable5RNAseqGroupAvs118.xlsx-GSEA-hallmark-Unnamed_30
Caption: The PBMC transcriptome data from the CF (**Supplementary Table 5**)

Genes (19): MCL1, TNFRSF9, TNFSF10, BCL3, TRAFD1, GRPEL1, MT2A, IFNGR1, LAPTM5, PBX2, KAZN, PDLIM7, CTSD, DUSP2, DDIT3, HMGCS1, SLC66A2, IL4R, IGF2R
Column: SupplementaryTable5RNAseqGroupAvs118.xlsx-GSEA-hallmark-Unnamed_31
Caption: The PBMC transcriptome data from the CF (**Supplementary Table 5**)

Genes (18): TBC1D30, PDCD1LG2, ISG20, SULT1A1, ACSL3, NLGN3, DCAF11, RRAD, ST6GALNAC2, BTG2, CFLAR, FURIN, TIMP2, TGFB1, FPR1, PTPN6, EIF2AK2, MYH9
Column: SupplementaryTable5RNAseqGroupAvs118.xlsx-GSEA-hallmark-Unnamed_32
Caption: The PBMC transcriptome data from the CF (**Supplementary Table 5**)

Genes (18): DGAT1, HK2, BST2, PSMB10, CA12, MED13L, PLSCR1, DNAJA1, FOXO3, PSME1, H4C3, SPHK1, CDADC1, SNX10, IL12RB1, PRKCD, RAC2, RIT1
Column: SupplementaryTable5RNAseqGroupAvs118.xlsx-GSEA-hallmark-Unnamed_33
Caption: The PBMC transcriptome data from the CF (**Supplementary Table 5**)

Genes (17): NMI, UBE2L6, ALAS1, GNAI2, ICAM5, UGCG, CIRSR, LAP3, IMPA2, ITGB4, IL1R2, UBE2D3, CISH, PTPRE, HLA-A, P4HA2, BID
Column: SupplementaryTable5RNAseqGroupAvs118.xlsx-GSEA-hallmark-Unnamed_34
Caption: The PBMC transcriptome data from the CF (**Supplementary Table 5**)

Genes (15): LCP2, BAK1, DAPP1, GPR65, SERPINA1, RELA, IGF1R, CMPK2, PSMB9, ETF1, TMEM164, SLC6A12, GAA, VASP, BAIAP2
Column: SupplementaryTable5RNAseqGroupAvs118.xlsx-GSEA-hallmark-Unnamed_35
Caption: The PBMC transcriptome data from the CF (**Supplementary Table 5**)

Genes (15): INHBB, LDLR, ADAR, BATF, TNFRSF1A, MAPK8IP2, RARA, TBK1, S100A9, CCNG2, STAT2, UNC119, HIF1A, SFN, ZYX
Column: SupplementaryTable5RNAseqGroupAvs118.xlsx-GSEA-hallmark-Unnamed_36
Caption: The PBMC transcriptome data from the CF (**Supplementary Table 5**)

Genes (15): SH3BP5, PDCD4, PRDX5, EDN1, BCL10, IFITM2, MKNK2, AGO2, TAPBP, LAMP2, NHERF4, IL13RA1, IRF9, NFKBIB, GATA1
Column: SupplementaryTable5RNAseqGroupAvs118.xlsx-GSEA-hallmark-Unnamed_37
Caption: The PBMC transcriptome data from the CF (**Supplementary Table 5**)

Genes (15): OGFR, GAB2, SLA, IKBKG, IL10RB, SYNGR2, USP15, TNFSF10, ITGB2, GRINA, GSN, WARS1, NOTCH1, CXCL1, GALK1
Column: SupplementaryTable5RNAseqGroupAvs118.xlsx-GSEA-hallmark-Unnamed_38
Caption: The PBMC transcriptome data from the CF (**Supplementary Table 5**)

Genes (13): CFP, LTBR, FPR1, GABARAPL1, NIBAN1, NEDD9, MAFF, JMJD6, HLA-F, TGFA, B2M, BATF2, FCER1G
Column: SupplementaryTable5RNAseqGroupAvs118.xlsx-GSEA-hallmark-Unnamed_39
Caption: The PBMC transcriptome data from the CF (**Supplementary Table 5**)

Genes (13): PLEK, SHE, ARRB2, SELL, TYK2, IFITM3, NDST1, SAMD9L, MMP9, ROCK1, COL4A2, RXRA, G6PD
Column: SupplementaryTable5RNAseqGroupAvs118.xlsx-GSEA-hallmark-Unnamed_40
Caption: The PBMC transcriptome data from the CF (**Supplementary Table 5**)

Genes (11): LAMP3, CEBPB, AKT1, IFI35, HYAL2, CDA, TSPO, GBP4, VDR, CKAP4, TXNRD1
Column: SupplementaryTable5RNAseqGroupAvs118.xlsx-GSEA-hallmark-Unnamed_41
Caption: The PBMC transcriptome data from the CF (**Supplementary Table 5**)

Genes (11): BIK, EHD1, PLK3, SP110, IGSF6, IFITM1, DOCK4, IFI30, CORO1A, CDC34, GALM
Column: SupplementaryTable5RNAseqGroupAvs118.xlsx-GSEA-hallmark-Unnamed_42
Caption: The PBMC transcriptome data from the CF (**Supplementary Table 5**)

Genes (10): PIK3R5, DNAJC3, CPQ, MAP3K8, RAB1A, IFIT3, GLIPR2, TLR6, TRAFD1, FGF13
Column: SupplementaryTable5RNAseqGroupAvs118.xlsx-GSEA-hallmark-Unnamed_43
Caption: The PBMC transcriptome data from the CF (**Supplementary Table 5**)

Genes (9): ISG20, SERTAD3, CSK, SPRED2, PARP14, CREBBP, GNB2, LYN, BCL3
Column: SupplementaryTable5RNAseqGroupAvs118.xlsx-GSEA-hallmark-Unnamed_44
Caption: The PBMC transcriptome data from the CF (**Supplementary Table 5**)

Genes (9): HYCC2, CD59, PAK1, RNF31, PSME1, EIF5A, OSGIN1, BMP2, GNAI3
Column: SupplementaryTable5RNAseqGroupAvs118.xlsx-GSEA-hallmark-Unnamed_45
Caption: The PBMC transcriptome data from the CF (**Supplementary Table 5**)

Genes (9): PLAGL1, GADD45B, CR1, UBE2L6, RAF1, PSME2, H1-2, DIABLO, ELF4
Column: SupplementaryTable5RNAseqGroupAvs118.xlsx-GSEA-hallmark-Unnamed_46
Caption: The PBMC transcriptome data from the CF (**Supplementary Table 5**)

Genes (9): CMPK2, IRAG2, BMF, ADRA2B, BATF3, FGR, BHLHE40, CD55, TRIM21
Column: SupplementaryTable5RNAseqGroupAvs118.xlsx-GSEA-hallmark-Unnamed_47
Caption: The PBMC transcriptome data from the CF (**Supplementary Table 5**)

Genes (8): ADAR, FBXW7, F5, NFKBIZ, RHOG, CXCR3, TRIM25, NFIL3
Column: SupplementaryTable5RNAseqGroupAvs118.xlsx-GSEA-hallmark-Unnamed_48
Caption: The PBMC transcriptome data from the CF (**Supplementary Table 5**)

Genes (8): TNFRSF1B, ST3GAL4, GCA, HELZ2, RAB40C, SLC2A3, IFITM2, HLA-E
Column: SupplementaryTable5RNAseqGroupAvs118.xlsx-GSEA-hallmark-Unnamed_49
Caption: The PBMC transcriptome data from the CF (**Supplementary Table 5**)

Genes (8): DENND5A, IL18R1, RALGDS, NCF4, OGFR, HSPA1A, OASL, TNFRSF4
Column: SupplementaryTable5RNAseqGroupAvs118.xlsx-GSEA-hallmark-Unnamed_50
Caption: The PBMC transcriptome data from the CF (**Supplementary Table 5**)

Genes (8): BATF2, ABHD4, ITGAM, CD14, SRGN, EPSTI1, WLS, ATF3
Column: SupplementaryTable5RNAseqGroupAvs118.xlsx-GSEA-hallmark-Unnamed_51
Caption: The PBMC transcriptome data from the CF (**Supplementary Table 5**)

Genes (8): ZFP36L1, CD46, CCL19, IL33R, ISG15, IL1R1, SAMD9L, IER3
Column: SupplementaryTable5RNAseqGroupAvs118.xlsx-GSEA-hallmark-Unnamed_52
Caption: The PBMC transcriptome data from the CF (**Supplementary Table 5**)

Genes (8): MAPKAPK2, SPI1, SAT1, IFI35, RHBDF2, SIRT6, GBP2, CSF3R
Column: SupplementaryTable5RNAseqGroupAvs118.xlsx-GSEA-hallmark-Unnamed_53
Caption: The PBMC transcriptome data from the CF (**Supplementary Table 5**)

Genes (8): TLR1, CCNK, DRC1, HLA-C, TAP2, MSRB1, SP110, FOS
Column: SupplementaryTable5RNAseqGroupAvs118.xlsx-GSEA-hallmark-Unnamed_54
Caption: The PBMC transcriptome data from the CF (**Supplementary Table 5**)

Genes (7): IL18RAP, PPP1R15A, IFIT3, UBE2D1, NUB1, TNFRSF8, PPP4C
Column: SupplementaryTable5RNAseqGroupAvs118.xlsx-GSEA-hallmark-Unnamed_55
Caption: The PBMC transcriptome data from the CF (**Supplementary Table 5**)

Genes (6): CD7, PARP14, S100A12, KLF4, CD82, TMEM140
Column: SupplementaryTable5RNAseqGroupAvs118.xlsx-GSEA-hallmark-Unnamed_56
Caption: The PBMC transcriptome data from the CF (**Supplementary Table 5**)

Genes (5): NINJ1, VCPIP1, RNF31, GNA15, PARP9
Column: SupplementaryTable5RNAseqGroupAvs118.xlsx-GSEA-hallmark-Unnamed_57
Caption: The PBMC transcriptome data from the CF (**Supplementary Table 5**)

Genes (8): FPR2, LRRK2, C5AR1, ADAM8, CYBA, PYCARD, FCER1G, BSG
Column: SupplementaryTable5RNAseqGroupAvs118.xlsx-GSEA-GO-Unnamed_7
Caption: The PBMC transcriptome data from the CF (**Supplementary Table 5**)

Genes (10): PRKCD, CD14, PYCARD, TLR2, IL1B, SORL1, TLR6, SLC11A1, C5AR1, MAPK3
Column: SupplementaryTable5RNAseqGroupAvs118.xlsx-GSEA-GO-Unnamed_8
Caption: The PBMC transcriptome data from the CF (**Supplementary Table 5**)

Genes (11): PRKCD, CD14, FPR2, IL1B, CYBA, TGFB1, TLR2, HSPA1A, C5AR1, SLC11A1, LRRK2
Column: SupplementaryTable5RNAseqGroupAvs118.xlsx-GSEA-GO-Unnamed_9
Caption: The PBMC transcriptome data from the CF (**Supplementary Table 5**)

Paper: PMC7523134 (part 1 of 6)
